Source: Rummagene, which extracts columns of genes from supplementary tables. Genes are given as human symbols even where the study used another organism, and not in the table's order.

Genes (60): ABL1, ACTR2, ADCK2, AKT3, AURKA, BMPR1A, CAMK2B, CASK, CDC42BPA, CDK1, CDK11A, CDK12, CDK3, CDK6, CDK7, CDK8, CHEK1, CLK2, CSNK2A1, DDR1, EIF2AK3, ERN1, FER, FGFR2, FLT1, GRK2, GRK6, GUCY2F, ILK, KDR, LATS1, MAP2K2, MAP2K4, MAP4K4, MAPK10, MAPK7, MST1R, NLK, NUAK1, PHKG2, PINK1, PKMYT1, PKN2, PLK1, PRKCH, PRKCI, PRKD1, PRKD3, PRKG1, PTK2, RIOK1, ROCK1, RPS6KA5, SGK1, SLK, SRPK3, STK32A, TRIB1, TSSK2, VRK1
Column: 1478-811X-11-71-S1.xlsx-Genes_screened-Unnamed_15
Caption: effect of knockdown of each kinase upon each process in muscle. We established that **1**  Additional file 1The following additional data are available with the online version of the paper. A comprehensive list of genes screened, clones used, and results. Sheet “All genes screened” provides information and results for 397 genes screened including the bacterial clone used in this study, subcellular defects observed as indicated by colour coding (see legend at bottom) and developmental phenotypes observed, known human orthologues along with data on expression in human muscle. Sheet “no clones available” displays all genes for which an existing bacterial clone in the C. elegans RNAi library/Ahringer and C. elegans ORF-RNAi library/Vidal libraries was not available or for which sequencing suggests it may contain an incorrect target sequence  Click here for file

Paper: PMC3849176
